Paper: PMC10179005
Source: Rummagene, which extracts columns of genes from supplementary tables. Genes are given as human symbols even where the study used another organism, and not in the table's order.

Column: ijms-24-08198.nxml--Unnamed_0
Caption: CRC and their relation to the two subgroups of low and high M3R expression (**Table 3**)  1 Immune cell density according to M3 low and high expressionCD8FOXP3IL17TIA-1CD16OX40
Genes (5): CD8A FOXP3 IL17A TIA1 TNFRSF4
